Gene lists read by software from the paper's tables and supplementary files (Rummagene). Names were converted to human gene symbols, whatever the organism studied; row order is not kept.

Genes (24): AGTRAP, ARCN1, ATP6V0C, BCL2L1, CHMP2B, CSF2, CTDSP1, DBNDD1, DNM2, FAM234A, FBXL5, FLT4, FNTA, INTS7, MAP2K3, MICB, MRE11, NDST1, NOS3, PPP1R12B, SH3BP5L, TAF4, TAF5, TSPAN9
Column: ppat.1003835.s010.docx-0-Table_S5_Comparison_of_human_genes_involved_in_SINV-Luc_infection_versus_infection_by_other_viruses
Caption: were identified in screens for host genes involved in infection by other animal viruses (**Table S5**)  Comparison of human genes involved in SINV-Luc infection versus infection by other viruses. (DOCX)  Click here for additional data file

Genes (206): ACTL8, AGTRAP, ALPP, ANGPTL6, ANKRD13C, ARCN1, ARHGAP1, ARL6IP6, ATP6V0C, AURKAIP1, BATF3, BBLN, BBOX1, BCL2L1, BECN2, BEND5, BIN2, BIRC3, BPIFB6, BRMS1, BZW1, C11orf68, C16orf89, C2orf78, C9orf72, CAPN8, CCDC50, CCDC51, CD70, CDO1, CENATAC, CES4A, CFAP52, CFAP58, CHMP2B, CINP, CLSTN3, COL18A1, COX7A2L, CPA2, CREB3L3, CRTC3, CRY2, CRYBA2, CRYBB1, CSF2, CX3CR1, DAPP1, DBNDD1, DDHD1, DDOST, DNM2, DUXA, EFEMP1, EIF4E, ENO4, EPHB3, FAM9A, FBXO33, FETUB, FLT3, FLT4, FMNL3, FNDC1, FOXL2NB, FURIN, FUZ, FXYD7, GATAD1, GLI4, GMNN, GPC6, GPR52, GPS1, GSPT2, H2BC14, HEPN1, HNRNPH2, HPSE, HTRA3, IFT20, IL16, IL38, INTS7, IRS1, ITSN1, KCTD4, KDM5C, KRT35, KRT78, KRTAP4-2, LDLRAD3, LFNG, LGI1, LIN37, LXN, METRNL, MGLL, MICA, MICB, MTMR10, MYH7, MYL7, NDST1, NEK2, NFIB, NFS1, NOLC1, NPEPL1, NUS1, OLIG3, OR11A1, OR5I1, OR6N2, P2RY10, P4HB, PABPN1, PCDHA13, PCDHB13, PDE6C, PGAP3, PHF21A, PHKG2, PIK3CD, PLSCR4, PNMA3, PPP2R2A, PRKCE, PRM1, PRR11, PRR23B, PRSS51, PSMA7, PSORS1C2, PTCRA, RAB5IF, RAD23B, RAD54L2, RBM17, RHCE, RNASEH2A, RNF223, ROBO1, RYR1, S100A13, S100A14, S100A16, SAE1, SCAMP1, SCD5, SH3BP5L, SHC1, SLC15A1, SLC29A3, SLC38A3, SLC45A3, SLC6A8, SLC7A2, SLC7A4, SMIM14, SPINT2, SPRY3, SRRT, STK10, STK4, SYT16, TACC1, TDP2, TIGD4, TINAGL1, TMC7, TMEM109, TMEM147, TMEM87A, TNFRSF13C, TNFSF18, TOMM34, TPGS1, TPTE, TRAF4, TSPAN9, TSPEAR, TXLNB, USP35, USP49, USP9Y, UVRAG, VPS25, VRTN, WDR25, WDR41, XPO6, YIF1B, ZBED5, ZC3H8, ZCWPW1, ZDHHC18, ZER1, ZGRF1, ZNF441, ZNF662, ZNF76, ZNF784, ZNF8, ZNF891, ZSCAN31
Column: ppat.1003835.s007.xlsx-Table_S2-Table_S2_Human_genes_identified_by_the_screen_as_promoting_SINV-Luc_infection
Caption: cell viability, we identified 118 SINV host factors: 62 factors that promote SINV infection (**Table S2**)  Human genes identified by the screen as promoting SINV-Luc infection. (XLSX)  Click here for additional data file

Genes (198): ACTL8, AGTRAP, ALPP, ANGPTL6, ANKRD13C, ARCN1, ARHGAP1, ARL6IP6, ATP6V0C, AURKAIP1, BATF3, BBLN, BBOX1, BCL2L1, BEND5, BIN2, BIRC3, BPIFB6, BRMS1, BZW1, C11orf68, C16orf89, C2orf78, C9orf72, CAPN8, CCDC50, CCDC51, CD70, CDO1, CENATAC, CES4A, CFAP52, CFAP58, CHMP2B, CINP, CLSTN3, COL18A1, COX7A2L, CPA2, CREB3L3, CRTC3, CRY2, CRYBA2, CRYBB1, CSF2, CX3CR1, DAPP1, DBNDD1, DDHD1, DDOST, DNM2, EFEMP1, EIF4E, ENO4, EPHB3, FAM9A, FBXO33, FETUB, FLT3, FLT4, FMNL3, FNDC1, FOXL2NB, FURIN, FUZ, FXYD7, GATAD1, GLI4, GMNN, GPC6, GPR52, GPS1, GSPT2, HEPN1, HNRNPH2, HPSE, HTRA3, IFT20, IL16, IL38, INTS7, IRS1, ITSN1, KCTD4, KDM5C, KRT35, KRT78, KRTAP4-2, LDLRAD3, LFNG, LGI1, LXN, METRNL, MGLL, MICA, MICB, MTMR10, MYH7, MYL7, NDST1, NEK2, NFIB, NFS1, NOLC1, NUS1, OLIG3, OR11A1, OR5I1, OR6N2, P2RY10, P4HB, PABPN1, PCDHA13, PCDHB13, PDE6C, PGAP3, PHF21A, PHKG2, PIK3CD, PLSCR4, PNMA3, PPP2R2A, PRKCE, PRM1, PRR11, PRR23B, PRSS51, PSMA7, PSORS1C2, PTCRA, RAB5IF, RAD23B, RAD54L2, RBM17, RHCE, RNASEH2A, RNF223, ROBO1, RYR1, S100A13, S100A14, S100A16, SAE1, SCAMP1, SCD5, SH3BP5L, SHC1, SLC15A1, SLC29A3, SLC38A3, SLC45A3, SLC6A8, SLC7A2, SLC7A4, SMIM14, SPINT2, SPRY3, SRRT, STK10, STK4, TACC1, TDP2, TIGD4, TINAGL1, TMC7, TMEM109, TMEM147, TMEM87A, TNFRSF13C, TNFSF18, TOMM34, TPGS1, TRAF4, TSPAN9, TSPEAR, TXLNB, USP35, USP49, USP9Y, UVRAG, VPS25, VRTN, WDR25, WDR41, XPO6, YIF1B, ZBED5, ZC3H8, ZCWPW1, ZDHHC18, ZER1, ZGRF1, ZNF441, ZNF662, ZNF76, ZNF784, ZNF891, ZSCAN31
Column: ppat.1003835.s007.xlsx-Table_S2-Unnamed_2

Genes (54): ACAP1, ADRM1, AKR1C1, ANXA13, CHST11, CKS2, CTDSP1, CTH, DACT1, EPM2A, EVC, FAM234A, FBXL5, FNTA, FOS, GCNT3, GNAI3, GPC3, H2BC3, HPS1, JAML, LIMA1, LZTR1, MAGEB10, MAP1LC3B, MAP2K3, MARS2, MRE11, MRPS25, MSL1, MXD4, NOS3, NXF2, OGDH, ORMDL1, OSBPL2, PAFAH1B2, PLAT, PPP1R12B, RASGRF1, RCVRN, SMAD3, SRD5A1, ST6GAL1, SYNPO2, TAF4, TAF5, TDRD10, TGFB1I1, TINF2, TMPRSS11B, UCK2, VARS1, YARS1
Column: ppat.1003835.s008.xlsx-Table_S3-Table_S3_Human_genes_identified_by_the_screen_as_inhibiting_SINV-Luc_infection
Caption: factors that promote SINV infection (Table S2), and 56 factors that inhibit SINV infection (**Table S3**)  Human genes identified by the screen as inhibiting SINV-Luc infection. (XLSX)  Click here for additional data file

Genes (52): ACAP1, ADRM1, AKR1C1, ANXA13, C3orf62, CHST11, CKS2, CTDSP1, CTH, DACT1, EPM2A, EVC, FAM234A, FBXL5, FNTA, FOS, GCNT3, GNAI3, GPC3, HPS1, JAML, LIMA1, LZTR1, MAGEB10, MAP1LC3B, MAP2K3, MARS2, MRE11, MRPS25, MSL1, MXD4, NOS3, OGDH, ORMDL1, OSBPL2, PAFAH1B2, PLAT, PPP1R12B, RASGRF1, RCVRN, SMAD3, SRD5A1, ST6GAL1, SYNPO2, TAF4, TAF5, TDRD10, TGFB1I1, TINF2, TMPRSS11B, UCK2, YARS1
Column: ppat.1003835.s008.xlsx-Table_S3-Unnamed_2

Genes (54): ACAP1, ADRM1, AKR1C1, ANXA13, CHST11, CKS2, CTDSP1, CTH, DACT1, EPM2A, EVC, FAM234A, FBXL5, FNTA, FOS, GCNT3, GNAI3, GPC3, H2BC3, HPS1, JAML, LIMA1, LZTR1, MAGEB10, MAP1LC3B, MAP2K3, MARS2, MRE11, MRPS25, MSL1, MXD4, NOS3, NXF2, OGDH, ORMDL1, OSBPL2, PAFAH1B2, PLAT, PPP1R12B, RASGRF1, RCVRN, SMAD3, SRD5A1, ST6GAL1, SYNPO2, TAF4, TAF5, TDRD10, TGFB1I1, TINF2, TMPRSS11B, UCK2, VARS2, YARS1
Column: ppat.1003835.s008.xlsx-Sheet2-Table_S2_Human_genes_identified_by_the_screen_as_inhibiting_SINV-Luc_infection

Genes (53): ACAP1, ADRM1, AKR1C1, ANXA13, C3orf62, CHST11, CKS2, CTDSP1, CTH, DACT1, EPM2A, EVC, FAM234A, FBXL5, FNTA, FOS, GCNT3, GNAI3, GPC3, HPS1, JAML, LIMA1, LZTR1, MAGEB10, MAP1LC3B, MAP2K3, MARS2, MRE11, MRPS25, MSL1, MXD4, NOS3, OGDH, ORMDL1, OSBPL2, PAFAH1B2, PLAT, PPP1R12B, RASGRF1, RCVRN, SMAD3, SRD5A1, ST6GAL1, SYNPO2, TAF4, TAF5, TDRD10, TGFB1I1, TINF2, TMPRSS11B, UCK2, VARS2, YARS1
Column: ppat.1003835.s008.xlsx-Sheet2-Unnamed_2

Genes (14): ADRM1, ALPP, ARCN1, ATP6V0C, CTDSP1, GNAI3, LIMA1, MAP2K3, NPEPL1, OGDH, PAFAH1B2, SRRT, STK10, TOMM34
Column: ppat.1003835.s009.docx-0-Table_S4_Comparison_of_human_genes_involved_in_SINV-Luc_infection_and_endocytic_pathway_genes_2
Caption: ∼37% of our 118 SINV host factors are implicated in some aspect of endocytosis (**Table S4**)  Comparison of human genes involved in SINV-Luc infection and endocytic pathway genes. (DOCX)  Click here for additional data file

Genes (15): ACAP1, BCL2L1, C11orf68, CHMP2B, CKS2, CSF2, FBXL5, FLT4, FOS, FURIN, GCNT3, GPC3, GPR52, INTS7, LZTR1
Column: ppat.1003835.s009.docx-0-Table_S4_Comparison_of_human_genes_involved_in_SINV-Luc_infection_and_endocytic_pathway_genes_4

Genes (10): MRE11, NDST1, NEK2, OR6N2, PLAT, PPP1R12B, PRM1, TAF4, TAF5, TSPAN9
Column: ppat.1003835.s009.docx-0-Table_S4_Comparison_of_human_genes_involved_in_SINV-Luc_infection_and_endocytic_pathway_genes_5

Paper: PMC3868536
